Paper: PMC11910708
Source: Rummagene, which extracts columns of genes from supplementary tables. Genes are given as human symbols even where the study used another organism, and not in the table's order.

Column: mmc4.xlsx-Coelomic_epithelial_DEG-Gene
Genes (1350): ABCC5, ABCE1, ABHD17C, ABLIM1, ACAD9, ACAT1, ACAT2, ACLY, ACO2, ACP1, ACTB, ACTR3, ACTR6, ADAMTS17, ADAMTS5, ADD1, ADK, ADNP, AFDN, AGFG1, AGPAT3, AHNAK2, AK2, AKAP1, AKAP12, AKAP19, AKIRIN2, AKR1D1, ALCAM, ALDH1A2, ALDH9A1, ALDOC, ALX1, ALYREF, AMD1, AMN1, AMOT, ANK3, ANKRD11, ANKRD17, ANLN, ANP32A, ANP32B, ANP32E, ANTXR1, ANXA1, ANXA2, ANXA5, AP2A2, AP3D1, APCDD1L, APLP2, APOA1, APP, ARF1, ARF4, ARF6, ARFGEF3, ARHGAP22, ARID3B, ARL1, ARL4C, ARL6IP1, ARPC2, ARPP19, ARSJ, ARVCF, ARX, ASPH, ASPM, ATF3, ATP1A1, ATP1B1, ATP1B3, ATP2A2, ATP2B1, ATP2B2, ATP5F1B, ATP5F1C, ATP5F1D, ATP5F1E, ATP5IF1, ATP5MC1, ATP5MC3, ATP5ME, ATP5MF, ATP5MG, ATP5MJ, ATP5MK, ATP5PB, ATP5PD, ATP5PF, ATP6V0C, ATP6V1E1, ATP6V1G1, ATRN, ATRX, ATXN2, AURKA, AUTS2, B4GALT6, BABAM1, BACH2, BAG3, BANF1, BASP1, BAZ1B, BBX, BCHE, BCLAF1, BID, BIRC5, BLCAP, BLOC1S1, BMP2, BMS1, BNC1, BOD1L1, BOLA3, BPNT2, BPTF, BRCA1, BRD2, BRD7, BRI3, BRINP1, BSG, BTF3, BTG2, BUB1B, BUB3, BUD31, BZW1, BZW2, C14orf132, C1QBP, C1QTNF12, CACNA1D, CACNG3, CACYBP, CADM1, CADM2, CALD1, CALM1, CALM2, CALR, CAND1, CANX, CAP1, CAPN6, CAPZA2, CARMIL1, CAVIN2, CBX3, CBX5, CCAR1, CCBE1, CCDC170, CCDC71L, CCDC85A, CCNB2, CCNB3, CCNI, CCT2, CCT3, CCT4, CCT5, CCT6A, CCT7, CCT8, CD164, CDC20, CDC26, CDC42, CDC50A, CDC5L, CDCA3, CDH11, CDH13, CDH2, CDH3, CDH6, CDK1, CDK19, CDK6, CENPE, CENPF, CENPH, CENPX, CEP170B, CFC1, CFL2, CHCHD2, CHD4, CHP1, CHRM4, CHTOP, CHURC1, CIAPIN1, CIRBP, CKAP2, CKAP4, CKAP5, CKB, CKS1B, CKS2, CLNS1A, CLSTN1, CLSTN2, CLTA, CLTC, CNBP, CNN3, CNNM2, CNOT1, CNOT6, CNPY2, COL12A1, COL18A1, COL1A1, COL1A2, COL26A1, COL3A1, COL4A1, COL4A5, COL4A6, COL5A1, COL5A2, COL9A1, COLEC12, COMMD4, COMMD5, COPA, COPE, COPG1, COPS9, COPZ1, COX17, COX4I1, COX6A1, COX6C, COX7A2, COX7B, COX7C, COX8A, COXFA4, CPE, CPLANE2, CREB3L2, CREB5, CREBBP, CSDE1, CSE1L, CSNK1A1, CSNK1G1, CSNK2A1, CSRP2, CST3, CTNNA1, CTNNA2, CUL3, CUL4B, CWC15, CXADR, CXCL12, CXCL14, CXXC5, CYCS, CYP26A1, CYP51A1, DAB2, DAD1, DAZAP1, DCX, DDOST, DDX17, DDX19B, DDX3X, DDX5, DDX6, DEDD, DEK, DENND2A, DENND5B, DENR, DGUOK, DHRS3, DHRS7, DHX15, DHX29, DHX36, DHX37, DIAPH2, DIAPH3, DKC1, DLD, DLGAP5, DMD, DNAJA1, DNAJC10, DNAJC2, DNAJC8, DNMT3A, DPY19L1, DPYSL2, DSG2, DSTN, DUT, DYNC1H1, DYNLL1, DYNLRB1, DYNLT1, EBNA1BP2, EDF1, EDNRA, EEF1A1, EEF1A2, EEF1B2, EEF1D, EEF2, EFNB1, EGLN1, EHD3, EI24, EIF1, EIF1AY, EIF2B3, EIF2S1, EIF2S2, EIF3A, EIF3B, EIF3D, EIF3E, EIF3F, EIF3I, EIF3J, EIF3L, EIF3M, EIF4A2, EIF4A3, EIF4B, EIF4EBP1, EIF4G2, EIF4G3, EIF4H, EIF5, EIF5A2, EIF5B, ELAVL1, ELAVL2, ELOF1, ELOVL6, EMB, EMILIN2, EMX2, ENC1, ENO1, ENPEP, ENY2, EP300, EPB41, EPB41L3, EPHA7, EPHB1, EPRS1, ERH, ERLIN2, ETFBKMT, ETNK1, EZH2, EZR, FABP7, FAM120A, FAM133B, FAM135A, FAM135B, FAM174B, FAM32A, FARP1, FASN, FAT1, FAU, FBN2, FDFT1, FDPS, FEN1, FGFR2, FGFRL1, FKBP3, FKBP4, FLNB, FLRT2, FMR1, FOS, FOXN2, FOXP2, FREM2, FRZB, FSTL1, FTH1, FUBP1, FUBP3, G2E3, G3BP1, G3BP2, GAPDH, GAS1, GAS6, GATA4, GATA5, GATA6, GCAT, GCC2, GCSH, GDI2, GHITM, GIGYF2, GJA1, GLIS2, GLRX3, GLRX5, GM2A, GNAS, GNL3, GOLGA4, GOLGB1, GOLM2, GPATCH4, GPC1, GPC3, GPI, GPX4, GRB2, GRIN2A, GRPEL1, GRSF1, GSK3B, GSPT1, GTF2A2, GTF2H5, GTF2IRD1, H2AZ1, H2AZ2, H3-3B, H3-5, HBA1, HBE1, HBM, HBZ, HDAC2, HDDC2, HDGF, HDGFL2, HDGFL3, HELLS, HERC2, HES4, HEXIM1, HIC2, HIGD2A, HIKESHI, HM13, HMGB1, HMGB2, HMGB3, HMGCR, HMGN1, HMGN3, HMGN4, HMGN5, HMMR, HNRNPA0, HNRNPA1, HNRNPA2B1, HNRNPA3, HNRNPAB, HNRNPD, HNRNPDL, HNRNPH2, HNRNPH3, HNRNPK, HNRNPM, HNRNPR, HNRNPU, HOXC9, HP1BP3, HPF1, HSDL2, HSP90AA1, HSP90AB1, HSP90B1, HSPA5, HSPA8, HSPA9, HSPBP1, HSPD1, HSPE1, HTR1B, HYOU1, HYPK, ICE1, ID1, ID2, ID4, IDH2, IDH3A, IFT20, IGF1R, IGF2BP3, IL10RB, ILF2, ILF3, IMMT, IMPDH2, INCENP, IPO5, IPO7, IRAG1, IRF2BP2, ISCU, ITGA6, ITM2A, ITPK1, JAM3, JARID2, JPT1, JPT2, JUN, JUND, KALRN, KANK1, KARS1, KAT6A, KCNJ2, KCNQ3, KCNQ5, KCTD2, KDELR2, KDM1A, KDR, KHDRBS1, KHDRBS3, KIF11, KIF15, KIF1B, KIF20A, KIF26A, KIF26B, KIF4A, KLF12, KLHL33, KNOP1, KNSTRN, KPNA2, KPNB1, KRT18, KRT7, KRT8, LAMA5, LAMB1, LAMC1, LAMTOR2, LARGE2, LARP1, LARP1B, LARS1, LASP1, LATS1, LBH, LBR, LDHB, LHFPL6, LHX9, LINGO1, LLPH, LMNB2, LMO4, LRPPRC, LRRC17, LRRFIP1, LSAMP, LSM12, LSM3, LSM5, LSM6, LSP1, LTBP1, LUC7L3, LUZP2, LYSMD2, M6PR, MAD2L1, MAEA, MAFB, MAGOH, MAGT1, MAML2, MANF, MAP1B, MAP1LC3C, MAP3K1, MAP4, MAP4K4, MAP7D2, MAPK1, MAPK6, MAPRE1, MAST4, MATR3, MBNL3, MCM2, MCM5, MCM6, MCTS1, MDH1, MDH2, MDK, MED29, MEIS2, METAP2, MEX3A, MFGE8, MGARP, MGAT5, MGST3, MIA3, MIB1, MICOS10, MICOS13, MID1, MID1IP1, MIF, MKI67, MLF2, MMP15, MMP16, MMP2, MORF4L1, MPC1, MPC2, MRPL12, MRPL17, MRPL2, MRPL23, MRPL24, MRPL28, MRPL33, MRPL35, MRPL43, MRPL51, MRPL54, MRPL9, MRPS12, MRPS15, MRPS21, MRPS25, MRPS28, MRPS33, MRPS5, MSC, MSI2, MSMO1, MTA1, MTDH, MTF2, MTFR2, MTPN, MXRA5, MXRA7, MYBBP1A, MYCBP2, MYH10, MYH9, MYLK, NAA15, NAA30, NAA38, NAA40, NAA50, NANOS1, NAP1L4, NASP, NAXD, NAXE, NCAM1, NCBP2, NCKAP5, NCOR1, NCOR2, NDC80, NDFIP1, NDUFA1, NDUFA10, NDUFA12, NDUFA13, NDUFA2, NDUFA5, NDUFA6, NDUFA7, NDUFA8, NDUFAB1, NDUFB1, NDUFB10, NDUFB2, NDUFB3, NDUFB4, NDUFB5, NDUFB6, NDUFB7, NDUFB8, NDUFC2, NDUFS2, NDUFS3, NDUFS5, NDUFS7, NDUFS8, NDUFV2, NDUFV3, NEFL, NEK6, NELL2, NES, NET1, NFX1, NHSL3, NIP7, NIPSNAP2, NKAIN4, NME2, NMRK2, NOLC1, NONO, NOP16, NOP2, NOP56, NOP58, NPC1, NPM1, NPTN, NR2F1, NR2F2, NR5A1, NR6A1, NRARP, NREP, NRIP1, NRXN1, NSA2, NSD2, NTMT1, NUCB2, NUCKS1, NUCLEOLIN, NUDT16L1, NUDT21, NUP50, NUP85, NUSAP1, NUTF2, NXN, OAZ1, ODC1, OGDH, OLA1, OLFM1, OSBPL8, OST4, OXCT1, P4HB, PA2G4, PABPC1, PAFAH1B1, PAICS, PAIP1, PAIP2, PAK2, PALM2AKAP2, PALMD, PANK3, PAPOLA, PARD3, PARP1, PARVB, PBDC1, PBK, PBRM1, PBX1, PCDH10, PCDH11X, PCLO, PCNP, PCNT, PDAP1, PDCD5, PDCD6IP, PDE3A, PDE5A, PDGFA, PDIA3, PDIA4, PDIA6, PDLIM1, PDS5B, PFDN5, PFKFB3, PFN2, PGAM1, PGRMC1, PHB1, PHB2, PHF21A, PHF3, PHF6, PHIP, PHLDA2, PHPT1, PHRF1, PID1, PIEZO2, PIN1, PIN4, PIP5K1B, PITX2, PKIB, PKM, PLA2G15, PLEKHG1, PLEKHG4, PLK1, PLOD2, PLPP3, PNN, PNRC2, PODXL, PODXL2, POLA1, POLR2E, POLR2F, POLR2L, POMP, POP5, POSTN, POU2F1, PPA1, PPDPF, PPIA, PPIB, PPIG, PPIH, PPIL1, PPP1CA, PPP1R12A, PPP1R2, PPP2CA, PPP2R2A, PPP2R5E, PPP3CA, PPP4R2, PPP4R3B, PRC1, PRDX1, PRDX3, PRDX4, PRELID1, PRKAR1A, PRKAR2A, PROX1, PRP4K, PRPF19, PRPF40A, PRPS1, PRRC2C, PSAP, PSAT1, PSIP1, PSMA1, PSMA2, PSMA3, PSMA4, PSMA5, PSMA6, PSMA7, PSMB1, PSMB2, PSMB3, PSMB4, PSMB7, PSMC2, PSMC3, PSMC5, PSMD1, PSMD12, PSMD13, PSMD2, PSMD3, PSMD4, PSMD7, PSME3, PSME3IP1, PSPC1, PTBP1, PTBP3, PTDSS1, PTEN, PTGES3, PTGFRN, PTMA, PTMS, PTN, PTP4A1, PTP4A2, PTPN11, PTTG1, PUM1, RAB11B, RAB11FIP2, RAB14, RAB1B, RAB30, RAB5C, RAB6A, RABL6, RAC1, RACK1, RAD21, RAD23A, RALA, RALB, RALBP1, RALY, RAN, RANBP1, RARRES1, RASSF3, RBBP4, RBBP6, RBM25, RBM26, RBM39, RBMX, RBP5, RBPMS, RBX1, RCAN2, RCC2, RCN2, RDX, REEP5, RERE, RESF1, RFC1, RFC5, RGMB, RHOB, RIF1, RIMS1, RNASEK, RND3, RNF130, RNPS1, ROBO1, ROBO2, ROMO1, RPA2, RPL10A, RPL11, RPL12, RPL13, RPL15, RPL17, RPL18A, RPL19, RPL21, RPL22L1, RPL23, RPL23A, RPL24, RPL26L1, RPL27, RPL27A, RPL29, RPL3, RPL30, RPL31, RPL32, RPL34, RPL35, RPL35A, RPL36, RPL36A, RPL37, RPL37A, RPL38, RPL39, RPL4, RPL5, RPL6, RPL7, RPL7A, RPL7L1, RPL8, RPL9, RPLP0, RPLP1, RPLP2, RPN1, RPN2, RPS10, RPS11, RPS12, RPS13, RPS14, RPS15, RPS15A, RPS16, RPS17, RPS19, RPS2, RPS20, RPS21, RPS23, RPS24, RPS26, RPS27, RPS27A, RPS29, RPS3, RPS3A, RPS4X, RPS6, RPS7, RPS8, RPSA, RRAS2, RRM1, RRM2, RSBN1L, RSL1D1, RTF1, RUNX1T1, S100A11, SAFB, SBNO1, SCAF11, SCAPER, SCEL, SCG3, SCML2, SCUBE1, SDF2, SDHB, SDHD, SEC11A, SEC13, SEC14L1, SEC61A1, SEC61B, SEC61G, SEC63, SELENOF, SELENOH, SELENOW, SEM1, SEMA6A, SENP6, SERBP1, SERF2, SERINC5, SERP1, SERPINE2, SERPINF1, SERPINH1, SESN3, SET, SF3A2, SF3A3, SF3B1, SF3B5, SF3B6, SFPQ, SFRP1, SFRP2, SH3PXD2A, SHISA2, SINHCAF, SIVA1, SKP1, SLC16A1, SLC16A9, SLC1A3, SLC25A3, SLC25A5, SLC25A6, SLC35B4, SLC38A1, SLC38A10, SLC38A2, SLC45A4, SLIRP, SLIT3, SLK, SMAD5, SMARCA2, SMARCA4, SMARCA5, SMARCE1, SMC2, SMC3, SMC4, SMDT1, SNAP23, SNRNP27, SNRPA1, SNRPD1, SNRPD3, SNRPE, SNRPF, SNRPG, SOD1, SON, SORCS2, SPAG5, SPC25, SPCS1, SPECC1L, SPEN, SPON1, SPP2, SPPL2A, SPTAN1, SPTBN1, SREBF2, SREK1, SRP72, SRPK1, SRPRA, SRRM1, SRSF1, SRSF10, SRSF11, SRSF2, SRSF3, SRSF5, SRSF6, SRSF7, SS18, SSB, SSBP1, SSR1, SSR2, SSR3, SSRP1, SST, ST13, STAG2, STAU1, STK26, STMN1, STMP1, STRA6, STRBP, STX16, SUB1, SUCLG1, SUGT1, SUMO1, SUMO2, SUMO3, SURF4, SVBP, SYNCRIP, SYNE1, SYNGR1, SYNPO2, TACC3, TAF10, TAF15, TAF3, TALDO1, TAOK1, TARDBP, TAX1BP1, TAX1BP3, TBC1D14, TBCA, TBL1X, TCERG1, TCF12, TCF21, TCOF1, TCP1, TENM2, TEX10, TFDP2, TFPI2, TGFB2, TGFBI, THOC7, THRAP3, TIMM10, TIMM13, TIMM17A, TJP1, TKT, TLE5, TLN2, TLNRD1, TM9SF2, TM9SF3, TMA7, TMBIM6, TMED10, TMED2, TMED5, TMED7, TMEM121, TMEM132C, TMEM167B, TMEM200A, TMEM254, TMEM258, TMEM59, TMOD3, TMPO, TMSB15B, TMSB4X, TMTC4, TNIK, TNRC18, TNRC6B, TOMM20, TOMM5, TOMM6, TOMM7, TOMM70, TOP1, TOP2A, TP53INP1, TPBG, TPD52, TPI1, TPM1, TPR, TPRG1L, TPT1, TPX2, TRA2A, TRA2B, TRANK1, TRIB2, TRIM2, TRIP11, TRRAP, TSPAN3, TTK, TTYH3, TUBA1A, TUBA3E, TUBB, TUBB2B, TUBB4B, TUBB6, TWF1, TXN, TXNDC17, TYMS, U2AF1, U2SURP, UACA, UBA52, UBB, UBC, UBE2C, UBE2D3, UBE2F, UBE2G1, UBE2K, UBE2N, UBE2Q1, UBE2V1, UBL3, UBL5, UBR7, UCHL3, UCHL5, UGDH, UHRF1, UNC5C, UPF3B, UQCC3, UQCR10, UQCR11, UQCRB, UQCRC1, UQCRC2, UQCRFS1, UQCRH, UQCRQ, URI1, URM1, USP1, USP10, USP7, VAPB, VAT1, VCAN, VCL, VCP, VDAC2, VIM, VPS26B, VPS29, VPS72, WDR5, WDR77, WNT11, WNT5A, WT1, XKR4, XPO1, XRCC5, XYLT1, YBX1, YBX3, YPEL5, YWHAB, YWHAE, YWHAG, YWHAH, YWHAQ, YWHAZ, ZBTB20, ZC3H13, ZC3H15, ZCCHC24, ZDHHC8, ZFAND3, ZFAND5, ZFAND6, ZFHX3, ZFHX4, ZMIZ1, ZNF207, ZNF326, ZNF451, ZNF536, ZNF608, ZNF644, ZNF706, ZNRF1

Column: mmc4.xlsx-Interstitial_DEG-Gene
Genes (1176): ABCC5, ABCC9, ACAT1, ACLY, ACO2, ACP1, ACTA2, ACTB, ACTG1, ACTR3, ACTR6, ADAM10, ADAMTS9, ADD1, ADD3, ADGRG6, ADH5, ADNP, AFDN, AGPAT3, AGRN, AHNAK2, AK2, AKAP9, AKIRIN2, AKR1D1, ALCAM, ALDH1A2, ALDH1A3, ALDH9A1, ALDOC, ALYREF, AMD1, ANK3, ANKRD11, ANKRD17, ANLN, ANP32B, ANP32E, ANXA1, ANXA5, AP1S2, AP2A2, AP3D1, APLP2, APOA1, ARCN1, ARF1, ARF4, ARHGAP18, ARHGAP22, ARHGAP5, ARHGDIB, ARID3B, ARL1, ARPC4, ARPP19, ARVCF, ARX, ASPM, ASTN2, ASXL3, ATF3, ATF4, ATP1A1, ATP1B1, ATP1B3, ATP2A2, ATP2B1, ATP2B4, ATP5F1B, ATP5F1C, ATP5F1D, ATP5F1E, ATP5IF1, ATP5MC1, ATP5MC3, ATP5ME, ATP5MF, ATP5MG, ATP5MJ, ATP5MK, ATP5PB, ATP5PD, ATP5PF, ATP5PO, ATP6V0C, ATP6V1G1, ATRX, ATXN2, AURKA, AUTS2, BABAM1, BAMBI, BASP1, BAZ1B, BCLAF1, BICD2, BMS1, BOC, BOD1L1, BOLA3, BPTF, BRCA1, BRD1, BRD2, BRD7, BRI3, BRK1, BSG, BTG2, BUB1B, BUB3, BUD31, BZW1, BZW2, C1D, C1QBP, C1QTNF12, CADM1, CADM2, CALM1, CALR, CAND1, CANX, CAP1, CAPN6, CARHSP1, CARMIL1, CASP3, CBLN2, CBX3, CBX5, CCAR1, CCDC50, CCDC80, CCN2, CCNB2, CCND1, CCNI, CCT2, CCT3, CCT4, CCT5, CCT6A, CCT7, CCT8, CDC20, CDC42, CDC5L, CDCA3, CDCA7L, CDH11, CDH2, CDH6, CDK1, CDK19, CDK6, CDKN1C, CDV3, CEBPD, CENPF, CFC1, CFL2, CHCHD2, CHD4, CHGB, CHMP4B, CHURC1, CIRBP, CKAP2, CKAP4, CKAP5, CKB, CKS1B, CLIC4, CLINT1, CLNS1A, CLSTN1, CLTA, CLTC, CNBP, CNMD, CNN3, CNOT1, CNPY2, COL12A1, COL18A1, COL1A1, COL1A2, COL26A1, COL3A1, COL4A1, COL4A5, COL4A6, COL5A1, COL5A2, COL6A1, COL9A1, COMMD4, COPA, COPB2, COPE, COPS9, COPZ1, COX17, COX6A1, COX6C, COX7A2, COX7B, COX7C, COX8A, COXFA4, CPSF6, CRB2, CREB5, CREBBP, CRISPLD1, CSDE1, CSNK1A1, CSRP1, CSRP2, CTBP1, CTNNA1, CTNNB1, CUX1, CWC15, CXADR, CXCL12, CXXC5, CYCS, CYP1B1, CYP26A1, DACT1, DAD1, DBN1, DCBLD2, DDOST, DDX17, DDX19B, DDX3X, DDX5, DDX6, DEK, DENND5B, DENR, DGUOK, DHRS3, DHRS7, DHX15, DHX36, DIAPH2, DLD, DLGAP5, DMD, DNAJA1, DNAJC2, DNAJC7, DNAJC8, DNAJC9, DNMT3A, DOCK7, DPP6, DPY19L1, DPYSL2, DSG2, DSP, DST, DSTN, DUT, DYNC1H1, DYNLRB1, DYNLT1, EBF1, EBNA1BP2, EDF1, EDNRA, EEF1A1, EEF1A2, EEF1B2, EEF1D, EEF2, EFNB1, EHD3, EIF1, EIF1AY, EIF2S1, EIF2S2, EIF3A, EIF3B, EIF3D, EIF3G, EIF3H, EIF3I, EIF3J, EIF3L, EIF3M, EIF4A2, EIF4A3, EIF4E, EIF4EBP1, EIF4G2, EIF4G3, EIF4H, EIF5, EIF5A2, EIF5B, ELAVL1, ELOVL6, EMILIN2, EMX2, ENAH, ENC1, ENO1, ENY2, EP300, EPB41, EPHA4, EPHB1, EPRS1, ERH, ERLIN2, ETFBKMT, ETNK1, EZH2, EZR, FABP7, FAM107B, FAM110C, FAM120A, FAM133B, FAM168B, FAM32A, FAM53B, FARP1, FAU, FBLN2, FBN2, FDPS, FGFRL1, FIBIN, FKBP1C, FKBP3, FKBP4, FLNB, FLRT2, FMR1, FN1, FOXN2, FOXP1, FOXP2, FREM2, FRMD4A, FRMD4B, FRZB, FSTL1, FTH1, FUBP1, FUBP3, FZD4, G2E3, G3BP1, G3BP2, GAPDH, GATA4, GCC2, GCSH, GDI2, GHITM, GJA1, GLRX3, GLRX5, GM2A, GNAI1, GNAS, GNG5, GNL3, GOLGB1, GOLM2, GPC1, GPC3, GPI, GPX4, GRB2, GREB1, GRIN2A, GRN, GRSF1, GSK3B, GSPT1, GTF2A2, GTF2IRD1, H1-10, H2AZ1, H2AZ2, H3-3B, H3-5, HAPLN1, HAPSTR1, HBA1, HBE1, HBM, HBZ, HDAC2, HDDC2, HDGF, HDGFL2, HDGFL3, HDLBP, HECTD1, HELLS, HIGD2A, HIPK2, HMGB1, HMGB2, HMGB3, HMGN1, HMGN4, HMGN5, HNRNPA0, HNRNPA1, HNRNPA2B1, HNRNPA3, HNRNPAB, HNRNPD, HNRNPH2, HNRNPH3, HNRNPK, HNRNPM, HNRNPR, HNRNPU, HP1BP3, HSBP1, HSP90AA1, HSP90AB1, HSP90B1, HSPA5, HSPA8, HSPA9, HSPD1, HSPE1, HYOU1, HYPK, ID1, ID2, IDH2, IFFO2, IFT20, IGF1R, IGF2, IGF2BP3, IGFBP5, ILF2, IMPDH2, IPO5, IPO7, ISL1, ITGA4, ITGA6, ITGA8, ITGB1, ITM2A, ITPK1, IWS1, JAM3, JARID2, JPT1, JPT2, JTB, KANK1, KARS1, KAT6A, KCNJ2, KCNJ8, KCNQ3, KCTD5, KDELR2, KDM1A, KHDRBS1, KHDRBS3, KIF11, KIF15, KIF1B, KIF20A, KIF26A, KIF4A, KIF5B, KLF12, KLF6, KMT2C, KNOP1, KPNA2, KPNB1, KRT18, KRT7, KTN1, LAMA5, LAMB1, LAMTOR2, LARGE2, LARP1, LARS1, LBR, LDHB, LFNG, LHFPL6, LHX9, LINGO1, LLPH, LMCD1, LMNB2, LOXL1, LRPPRC, LSM12, LSM3, LSM5, LSM6, LSM7, LSP1, LTBP1, LUC7L3, LUM, M6PR, MAD2L1, MAGI1, MAGOH, MAML2, MANF, MAP1B, MAP3K1, MAP3K7, MAP4, MAP4K4, MAPK1, MAPK6, MAPRE1, MARCKSL1, MAST4, MATR3, MCM6, MCRS1, MCTS1, MDH1, MDH2, MDK, MDN1, MED29, MEIS1, MEIS2, METAP2, MEX3A, MFGE8, MGARP, MGP, MGST3, MIB1, MICOS10, MICOS13, MID1IP1, MIF, MKI67, MLF2, MLLT3, MMP15, MMP2, MORF4L1, MRPL2, MRPL20, MRPL23, MRPL27, MRPL33, MRPL35, MRPL43, MRPL54, MRPL9, MRPS15, MRPS21, MRPS28, MRPS5, MRPS6, MSC, MTCH2, MTDH, MTPN, MXRA7, MYL12A, MYL4, MYLK, NAA15, NAA38, NAA50, NACA, NANOS1, NAP1L1, NAP1L4, NASP, NCAM1, NCBP2, NCKAP5, NCOA7, NCOR2, NDFIP1, NDUFA10, NDUFA12, NDUFA13, NDUFA2, NDUFA6, NDUFA8, NDUFAB1, NDUFB1, NDUFB10, NDUFB2, NDUFB3, NDUFB4, NDUFB5, NDUFB6, NDUFB7, NDUFB8, NDUFC2, NDUFS2, NDUFS5, NDUFS7, NDUFV3, NEK6, NELL2, NEO1, NIP7, NIPSNAP2, NKAIN4, NME2, NMRK2, NOC4L, NOLC1, NONO, NOP56, NOP58, NPM1, NPNT, NPTN, NRARP, NRIP1, NRP1, NRP2, NRXN1, NSA2, NSD2, NUCKS1, NUCLEOLIN, NUDT16L1, NUTF2, OAZ1, ODC1, OLA1, OST4, OSTN, OXCT1, P4HB, PA2G4, PABPC1, PAFAH1B1, PAICS, PAIP1, PAIP2, PAK2, PANK3, PAPOLA, PARD3, PARD3B, PARP1, PARVB, PAWR, PBDC1, PBK, PBRM1, PBX1, PCDH11X, PCNT, PDAP1, PDCD5, PDCD6IP, PDE3A, PDE5A, PDGFD, PDIA3, PDIA4, PDIA6, PFDN5, PFKP, PFN2, PGAM1, PGRMC1, PHB1, PHB2, PHF21A, PHIP, PHLDA2, PHLDB2, PHRF1, PIEZO2, PIGG, PIP5K1B, PITX2, PKM, PLEKHG4, PLK1, PLPP3, PNRC2, PODXL, PODXL2, POLA1, POLR2E, POLR2F, POLR2L, POMP, POSTN, POU2F1, PPDPF, PPIA, PPIB, PPIG, PPIL1, PPP1CA, PPP1R2, PPP2CA, PPP2R2A, PPP2R5E, PPP4R2, PPP4R3B, PRDX1, PRDX3, PRDX4, PRELID1, PRKAR1A, PRKAR2A, PRP4K, PRPF40A, PRPF8, PRRC2C, PRSS35, PSAP, PSAT1, PSIP1, PSMA1, PSMA2, PSMA3, PSMA4, PSMA5, PSMA6, PSMA7, PSMB1, PSMB2, PSMB3, PSMB4, PSMB7, PSMC1, PSMC2, PSMC3, PSMC5, PSMD1, PSMD12, PSMD2, PSMD3, PSMD4, PSMD6, PSMD7, PSME3IP1, PSPC1, PTBP1, PTBP3, PTCHD1, PTEN, PTGES3, PTMA, PTMS, PTN, PTP4A1, PTP4A2, PTPN2, PTPRO, PTPRS, PTTG1, PUM1, RAB1B, RAB6A, RAC1, RACK1, RAD21, RAD23A, RALA, RALB, RALBP1, RAN, RANBP1, RASL11B, RBBP4, RBBP6, RBFOX2, RBM24, RBM25, RBM26, RBM39, RBM5, RBMS3, RBMX, RBPMS, RBX1, RC3H1, RCAN2, RCC2, RDH10, RDX, REEP5, RERE, RERGL, RESF1, RFC1, RGMB, RHOA, RHOB, RIF1, RIMS1, RNASEK, RNF38, ROBO1, ROBO2, ROMO1, RPL10A, RPL11, RPL12, RPL13, RPL15, RPL17, RPL18A, RPL19, RPL21, RPL22, RPL22L1, RPL23, RPL23A, RPL24, RPL26L1, RPL27, RPL27A, RPL29, RPL3, RPL30, RPL31, RPL32, RPL34, RPL35, RPL35A, RPL36, RPL36A, RPL37, RPL37A, RPL38, RPL39, RPL4, RPL5, RPL6, RPL7, RPL7A, RPL7L1, RPL8, RPL9, RPLP0, RPLP1, RPLP2, RPN1, RPN2, RPS10, RPS11, RPS12, RPS13, RPS14, RPS15, RPS15A, RPS17, RPS19, RPS2, RPS21, RPS23, RPS24, RPS25, RPS26, RPS27, RPS27A, RPS28, RPS29, RPS3, RPS3A, RPS4X, RPS7, RPS8, RPSA, RRM2, RRP1B, RSF1, RSL1D1, RSL24D1, RTF1, RTN4, RUNX1T1, SACS, SAFB, SCAF11, SCAPER, SCG3, SCUBE1, SDCBP, SDF2, SDHD, SEC11A, SEC13, SEC61B, SEC61G, SEC63, SELENOH, SELENOW, SEM1, SEMA3D, SEMA5B, SEMA6A, SERBP1, SERF2, SERINC5, SERP1, SERPINE2, SERPINF1, SERPINH1, SESN3, SET, SF3A3, SF3B1, SF3B3, SFPQ, SHISA2, SINHCAF, SKP1, SLC25A3, SLC25A5, SLC25A6, SLC38A1, SLC38A10, SLC45A4, SLIRP, SLIT3, SLK, SMAP1, SMARCA2, SMARCA4, SMARCA5, SMARCC1, SMARCE1, SMC2, SMC3, SMC4, SNAP23, SNRPA1, SNRPC, SNRPD1, SNRPD3, SNRPE, SNRPF, SNRPG, SOD1, SON, SOX5, SOX9, SP3, SPAG5, SPAG9, SPC25, SPCS1, SPCS3, SPECC1L, SPEN, SPOCK1, SPTAN1, SPTBN1, SREK1, SRGAP1, SRRM1, SRSF1, SRSF10, SRSF11, SRSF2, SRSF3, SRSF6, SRSF7, SSB, SSBP1, SSBP3, SSR1, SSR2, SSR3, ST13, ST3GAL1, STAG2, STAU1, STMN1, STMP1, STT3B, SUB1, SUMO1, SUMO2, SUMO3, SURF4, SVBP, SYNCRIP, SYNE1, SYNE2, TACC3, TAF10, TAF15, TAF3, TAGLN, TALDO1, TARDBP, TAX1BP1, TAX1BP3, TBCA, TBL1X, TCERG1, TCF12, TCF21, TCF3, TCOF1, TCP1, TES, TESC, TET1, TEX10, TFDP2, TGFB2, TGFBI, THBS1, THOC2, THOC7, THRAP3, THSD4, TIA1, TIMM13, TIMM17A, TJP1, TKT, TLE5, TLN2, TM9SF3, TMA7, TMED10, TMED2, TMED5, TMED7, TMEM131, TMEM132C, TMEM167B, TMEM200A, TMEM258, TMEM9B, TMOD3, TMPO, TMSB15B, TMSB4X, TNIK, TNPO1, TNRC18, TNRC6A, TNRC6B, TOMM20, TOMM5, TOMM6, TOMM7, TOMM70, TOP1, TOP2A, TOP2B, TP53INP1, TPBG, TPD52, TPI1, TPM1, TPM3, TPR, TPRG1L, TPST1, TPT1, TPX2, TRA2A, TRA2B, TRAM1, TRANK1, TRIM2, TRIM24, TSC22D1, TSHZ2, TSPAN3, TSPAN6, TSPAN7, TTK, TTYH3, TUBA1A, TUBA3E, TUBB, TUBB2B, TUBB4B, TWF1, TXN, U2AF1, U2SURP, UBA52, UBB, UBC, UBE2C, UBE2D2, UBE2D3, UBE2G1, UBE2N, UBE2Q1, UBE2V1, UBL3, UBL5, UBR7, UGDH, UHRF1, UNC5C, UPF2, UQCR10, UQCR11, UQCRB, UQCRC1, UQCRC2, UQCRFS1, UQCRH, USP10, USP7, UTS2B, VAPB, VASH1, VASH2, VCAN, VCP, VDAC2, VIM, VIPR2, WDR1, WT1, XPO1, XYLT1, YBX1, YBX3, YTHDF2, YWHAB, YWHAE, YWHAG, YWHAH, YWHAQ, YWHAZ, ZBTB10, ZC3H13, ZC3H15, ZDHHC8, ZEB2, ZFAND3, ZFAND5, ZFHX4, ZMIZ1, ZMYND8, ZNF207, ZNF292, ZNF326, ZNF593, ZNF608, ZNF644, ZNF706, ZNRF1

Column: mmc4.xlsx-Pregranulosa_DEG-Gene
Genes (981): ACAD9, ACAT1, ACO2, ACP1, ACTB, ACTG1, ACTR3, ADAM10, ADD1, ADD3, ADH5, ADM, ADNP, AFDN, AGRN, AHNAK2, AK2, AKAP1, AKAP12, AKIRIN2, AKR1D1, ALDH9A1, ALDOC, ALYREF, AMD1, AMMECR1, ANK3, ANKRD11, ANKRD17, ANLN, ANP32A, ANP32B, ANP32E, ANXA1, ANXA5, AP2A2, AP3D1, AP3S2, APLP2, APOA1, APP, ARF1, ARF4, ARGLU1, ARHGAP21, ARHGAP5, ARPC1A, ARPC4, ARPP19, ARVCF, ASPH, ASPM, ATF4, ATOX1, ATP1A1, ATP1B3, ATP2A2, ATP2B1, ATP5F1B, ATP5F1C, ATP5F1D, ATP5F1E, ATP5IF1, ATP5MC1, ATP5MC3, ATP5ME, ATP5MF, ATP5MG, ATP5MJ, ATP5MK, ATP5PB, ATP5PD, ATP5PF, ATP5PO, ATP6V0C, ATRN, ATRX, AURKA, AZIN1, BASP1, BAZ1B, BAZ2B, BCCIP, BCLAF1, BIRC5, BMPR2, BMS1, BOD1L1, BPTF, BRD7, BSG, BTBD3, BTF3L4, BTG1, BUB1B, BUB3, BZW1, BZW2, C1QBP, CACNG3, CAD, CADM1, CALD1, CALM1, CALM2, CALR, CAND1, CANX, CAP1, CAPN6, CAPZA2, CAPZB, CBX3, CBX5, CCAR1, CCDC50, CCDC85A, CCDC88A, CCDC88C, CCNB2, CCNB3, CCNI, CCT2, CCT4, CCT5, CCT6A, CCT7, CD164, CD81, CDC20, CDC42, CDC5L, CDCA7L, CDH18, CDH2, CDK1, CDKN1C, CDV3, CENPE, CENPF, CFL2, CHCHD2, CHD4, CHD7, CHMP4B, CHTOP, CHURC1, CIRBP, CKAP2, CKAP4, CKB, CKS1B, CLASP2, CLINT1, CLNS1A, CLSTN1, CLTA, CLTC, CNBP, CNN3, CNOT1, CNPY2, COL26A1, COL3A1, COL4A5, COL5A2, COPE, COX4I1, COX6A1, COX6C, COX7A2, COX7B, COX7C, COX8A, COXFA4, CPSF6, CSDE1, CSE1L, CSNK1A1, CST3, CTBP1, CTDSPL, CTNNB1, CTTN, CUL3, CUX1, CXADR, CXCL12, CXXC5, CYCS, CYP26A1, DACH1, DAD1, DAZAP1, DCAF12, DCP2, DCX, DDOST, DDX17, DDX19B, DDX24, DDX3X, DDX5, DDX6, DEK, DGUOK, DHX36, DHX37, DIAPH2, DIO3, DKC1, DLD, DLGAP5, DNAJA1, DNAJC10, DNAJC2, DNAJC8, DNAJC9, DNMT3A, DSP, DSTN, DUT, DYNC1H1, DYNLRB1, EBNA1BP2, EDF1, EEF1A1, EEF1B2, EEF1D, EFNB1, EGLN1, EHD3, EIF1, EIF2S1, EIF2S2, EIF3A, EIF3D, EIF3E, EIF3G, EIF3H, EIF3I, EIF3J, EIF3L, EIF3M, EIF4A2, EIF4E, EIF4EBP1, EIF4EBP2, EIF4G2, EIF4G3, EIF5, EIF5A2, ELAVL1, ELOC, ELOVL6, EMILIN2, EMX2, ENAH, ENO1, ENY2, EP300, EPB41, EPB41L4B, EPHB1, EPRS1, ERH, ERLIN2, ERP29, ETFA, ETS1, EZH2, FABP7, FAM120A, FAM133B, FAM32A, FARP1, FAT1, FAU, FBN2, FGFR3, FKBP1C, FKBP3, FKBP4, FLNB, FLRT2, FMR1, FN1, FOXN2, FREM1, FREM3, FRZB, FSTL1, FTH1, FUBP1, G3BP1, G3BP2, GAPDH, GAS1, GATA2, GATA4, GCC2, GCSH, GDI2, GGH, GIGYF2, GJA1, GLRX3, GLRX5, GM2A, GNAS, GNG5, GNL3, GOLGB1, GPC1, GPC4, GPI, GPX4, GRB2, GRIA2, GRSF1, GSK3B, H1-10, H2AZ1, H2AZ2, H3-3B, H3-5, HBA1, HBE1, HBM, HBZ, HDGF, HDGFL2, HDGFL3, HDLBP, HELLS, HIC2, HIGD2A, HMGB1, HMGB2, HMGN1, HMGN3, HMGN4, HMGN5, HMMR, HNRNPA0, HNRNPA1, HNRNPA2B1, HNRNPA3, HNRNPAB, HNRNPD, HNRNPDL, HNRNPH2, HNRNPH3, HNRNPK, HNRNPM, HNRNPU, HP1BP3, HSBP1, HSDL2, HSP90AA1, HSP90AB1, HSP90B1, HSPA5, HSPA9, HSPB8, HSPD1, HSPE1, HYOU1, HYPK, ID1, ID2, IDH2, IFT20, IGF2, IGF2BP3, ILF2, IMPDH2, INCENP, INIP, IPO7, ITGA6, ITM2A, ITPK1, IWS1, JARID2, JMJD1C, JPT1, JTB, JUND, KANK1, KARS1, KCTD12, KCTD5, KDELR2, KHDRBS3, KIF11, KIF15, KIF1B, KIF20A, KIF20B, KIF23, KIF2A, KIF4A, KIF5B, KNSTRN, KPNA2, KPNB1, KRAS, KRT18, KRT7, KRT8, KTN1, LAMA1, LAMA5, LAMB1, LAMC1, LAMP2, LARP1, LARS1, LBR, LDHB, LHFPL6, LHX9, LLPH, LMNB2, LRPPRC, LSM12, LSM3, LSM6, LSP1, LTBP1, LUC7L2, LUC7L3, M6PR, MAD2L1, MAFB, MAGOH, MANF, MAP1B, MAP3K1, MAP3K21, MAP4K4, MAPK6, MAPRE1, MARCKS, MARCKSL1, MAST4, MCM2, MCM3, MCM6, MCRS1, MCTS1, MDH1, MDH2, MDK, MDN1, MED28, MED29, MEIS1, METAP2, MEX3A, MGARP, MGST3, MICOS10, MICOS13, MID1IP1, MIF, MKI67, MLF2, MMP15, MORF4L1, MPC1, MPC2, MRPL12, MRPL2, MRPL23, MRPL27, MRPL28, MRPL33, MRPL35, MRPL43, MRPL51, MRPL54, MRPS12, MRPS15, MRPS17, MRPS21, MRPS25, MRPS28, MSC, MTCH2, MTDH, MTF2, MTFR2, MTPN, MXRA5, MXRA7, MYH10, MYH9, MYL9, NAA15, NAA40, NAA50, NACA, NAP1L1, NAP1L4, NASP, NCAM1, NCBP2, NDFIP1, NDUFA10, NDUFA12, NDUFA13, NDUFA6, NDUFA8, NDUFAB1, NDUFB1, NDUFB10, NDUFB2, NDUFB4, NDUFB5, NDUFB6, NDUFB7, NDUFB8, NDUFC2, NDUFS5, NDUFS7, NDUFS8, NDUFV3, NELL2, NEO1, NES, NFIB, NHP2, NKAIN4, NME2, NMRK2, NOL9, NOP2, NOP56, NOP58, NPM1, NPM3, NR2F2, NRIP1, NSD2, NUCKS1, NUCLEOLIN, NUDT16L1, NUDT21, NUP85, NUSAP1, NUTF2, OAZ1, ODC1, OST4, OTUB1, OTUD6B, P4HB, PA2G4, PABPC1, PAFAH1B1, PAIP1, PANK3, PAPOLA, PARP1, PARVB, PBK, PBRM1, PBX1, PCDH10, PCNT, PDAP1, PDCD5, PDE3A, PDIA3, PDIA4, PDIA6, PDLIM1, PDS5B, PFDN5, PFN2, PGAM1, PGRMC1, PHB1, PHB2, PHF6, PHLDA2, PHPT1, PIN1, PIP5K1B, PITPNB, PITX2, PKM, PLK1, PLXNA1, PNISR, PNN, PNRC2, PODXL, POLA1, POLR2E, POLR2F, POLR2L, POMP, POSTN, PPDPF, PPIA, PPIB, PPIG, PPIL1, PPM1G, PPP1CA, PPP1R2, PPP4R2, PPP4R3B, PRC1, PRDX1, PRDX3, PRDX4, PRELID1, PRKAR1A, PRKAR2A, PRP4K, PRPF40A, PRPF8, PRRC2C, PSAP, PSIP1, PSMA1, PSMA2, PSMA3, PSMA4, PSMA5, PSMA6, PSMA7, PSMB1, PSMB2, PSMB3, PSMB4, PSMB7, PSMC2, PSMC3, PSMC5, PSMD1, PSMD13, PSMD3, PSMD4, PSMD7, PSME3IP1, PTBP1, PTBP3, PTGES3, PTMA, PTMS, PTP4A1, PTP4A2, PTPRS, PTTG1, PUM2, QKI, RAB11FIP2, RAB14, RAB1B, RAB6A, RABL6, RAC1, RACK1, RAD21, RALA, RALB, RAN, RANBP1, RBBP4, RBBP6, RBM26, RBM39, RBM5, RBMS3, RBMX, RBP5, RBPMS, RBX1, RCC2, RCN2, RDH10, RDX, REEP5, RESF1, RGS3, RHOA, RIF1, RIMS1, RNASEK, RNF13, RNF38, ROBO1, ROCK1, ROMO1, RPL10A, RPL11, RPL12, RPL13, RPL15, RPL17, RPL18A, RPL19, RPL21, RPL22, RPL22L1, RPL23, RPL23A, RPL24, RPL26L1, RPL27, RPL27A, RPL29, RPL3, RPL30, RPL31, RPL32, RPL34, RPL35, RPL35A, RPL36, RPL36A, RPL37, RPL37A, RPL38, RPL39, RPL4, RPL5, RPL6, RPL7, RPL7A, RPL7L1, RPL8, RPL9, RPLP0, RPLP1, RPLP2, RPN1, RPN2, RPS10, RPS11, RPS12, RPS13, RPS14, RPS15, RPS15A, RPS16, RPS17, RPS19, RPS2, RPS20, RPS21, RPS23, RPS24, RPS25, RPS26, RPS27, RPS27A, RPS28, RPS29, RPS3, RPS3A, RPS4X, RPS6, RPS7, RPS8, RPSA, RRM2, RRP1B, RSL24D1, RTF1, RTN4, SAFB, SAR1A, SASH1, SCAF11, SCUBE1, SDHD, SEC61B, SEC61G, SEC63, SELENOH, SELENOW, SEM1, SENP6, SERBP1, SERF2, SERINC5, SERP1, SERPINE2, SET, SF3A3, SF3B1, SF3B5, SFPQ, SFSWAP, SGO1, SHISA2, SIVA1, SKA2, SKP1, SKP2, SLC25A3, SLC25A5, SLC25A6, SLIRP, SLIT3, SMARCA2, SMARCA5, SMARCC1, SMARCE1, SMC2, SMC3, SMC4, SMNDC1, SNRNP27, SNRNP40, SNRPD1, SNRPD3, SNRPF, SNRPG, SNX6, SOD1, SON, SPAG5, SPC25, SPEN, SPON1, SPTAN1, SPTBN1, SREK1, SRP14, SRRM1, SRSF1, SRSF10, SRSF2, SRSF3, SRSF6, SRSF7, SS18, SSB, SSBP1, SSBP3, SSR1, SSR2, SSR3, ST13, ST3GAL1, STAG2, STK38L, STMN1, STMP1, STRBP, STRN3, SUB1, SUMO1, SUMO2, SUMO3, SURF4, SVBP, SYNE1, SYNE2, TACC3, TAF10, TAF3, TALDO1, TAOK1, TARDBP, TAX1BP3, TBL1X, TBX1, TCERG1, TCF12, TCF3, TCOF1, TCP1, TFDP2, TGFB2, THOC2, THOC7, THRAP3, TIA1, TIMM13, TIMM17A, TKT, TLE5, TLN2, TM9SF3, TMA7, TMED2, TMED5, TMEM258, TMSB15B, TMSB4X, TNRC6A, TNRC6B, TNRC6C, TOMM5, TOMM6, TOMM7, TOP1, TOP2A, TP53INP1, TPBG, TPD52, TPI1, TPM3, TPR, TPRG1L, TPT1, TPX2, TRA2B, TRANK1, TRIM2, TSPAN3, TTK, TTYH3, TUBA1A, TUBA3E, TUBB, TUBB2B, TUBB4B, TUBB6, TWF1, TXN, TXNDC17, U2AF1, UBB, UBC, UBE2D2, UBE2D3, UBE2G1, UBE2I, UBE2N, UBE2V1, UBL5, UBR7, UBXN4, UCHL1, UCHL3, UHRF1, UNC5C, UQCC3, UQCR10, UQCR11, UQCRB, UQCRC1, UQCRC2, UQCRFS1, UQCRH, USP10, VAPB, VCP, VDAC2, VIM, WDR3, WDR77, WNT4, WT1, XPO1, YBX1, YTHDC1, YWHAE, YWHAG, YWHAH, YWHAQ, YWHAZ, ZBTB10, ZC3H13, ZC3H15, ZDHHC8, ZMIZ1, ZNF207, ZNF326, ZNF503, ZNF644, ZNF706
